Gene lists read by software from the paper's tables and supplementary files (Rummagene). Names were converted to human gene symbols, whatever the organism studied; row order is not kept.

Genes (36): CSF1R, CEACAM8, NCAM1, CD4, EGLN2, MVD, SDC1, EGLN3, CD68, MMP7, CA9, CD8A, FLT4, CTLA4, MSR1, CD163, SLC16A7, CXCR6, CD274, PDGFD, FGFR1, EGLN1, PDGFA, FLT1, FGF2, CSF1, CXCL16, VEGFD, MMP9, CD1A, MMP2, HIF1A, PDGFC, SLC2A1, DLL4, CASR
Column: Table_1.xlsx-Supplementary_Table_1-Unnamed_1
Caption: most relevant markers involved in tumor immunity (n=22), angiogenesis (n=30) and hypoxia/metabolism (n=14) ( **Supplementary Table S1**)  Click here for additional data file

Genes (30): MSR1, MVD, KIT, CSF1, CD163, MMP2, CTLA4, CEACAM8, CD274, FGF2, CD68, HIF1A, CSF1R, MMP9, FGFR1, VEGFD, FLT4, CXCL16, PDGFA, KDR, PDGFD, FLT1, DLL4, CD4, NCAM1, SLC16A7, PDGFC, CD1A, SDC1, CD8A
Column: Table_1.xlsx-Supplementary_Table_1-Unnamed_2
Caption: most relevant markers involved in tumor immunity (n=22), angiogenesis (n=30) and hypoxia/metabolism (n=14) ( **Supplementary Table S1**)  Click here for additional data file

Paper: PMC10169734
